Paper: PMC12697703
Gene lists read by software from the paper's tables and supplementary files (Rummagene). Names were converted to human gene symbols, whatever the organism studied; row order is not kept.

Column: iovs-66-15-16_s001.pdf-3-PDE4B
Genes (9): PDE7B, PDE6D, PDE8A, PDE6G, PDE6B, PDE9A, PDE12, PDE4D, PDE8B
